Paper: PMC7592595
Source: Rummagene, which extracts columns of genes from supplementary tables. Genes are given as human symbols even where the study used another organism, and not in the table's order.

Column: 12964_2020_637_MOESM2_ESM.docx-0-Gene
Caption: were synthesized by Tsingke Biological Technology (Shanghai, China). The primers are shown in Table **S1**  Additional file 1: Table S1. Primer sequences used for real-time PCR in this study. (DOCX 15 kb)
Genes (6): CCL4 CXCL10 GAPDH ICAM1 IFNB1 IRF1
